Source: Rummagene, which extracts columns of genes from supplementary tables. Genes are given as human symbols even where the study used another organism, and not in the table's order.

Genes (5): TRAF6 MAPK11 KRAS SMAD2 SMURF1
Column: 41598_2023_Article_34851.nxml--Gene_symbol
Caption: to construct PPI network by using the STRING database. Using a combined score > 0.**4**  Five hub genes in protein–protein interaction networkKRASSMAD2TRAF6MAPK11SMURF1

Paper: PMC10175563
